Gene lists read by software from the paper's tables and supplementary files (Rummagene). Names were converted to human gene symbols, whatever the organism studied; row order is not kept.

Genes (6): CCR5, CCR8, CXCR5, CCR6, CCR7, CXCR3
Column: fimmu-16-1550405.nxml-Table_1-MFI

Genes (22): CD40LG, SDC1, CD27, IL22, CXCR5, IL9, IL17A, IL13, CD38, IL5, CCR7, IL4, CCR6, IL10, CXCR3, CD24, CCR8, GATA3, CCR5, CD19, IL6, ICOS
Column: DataSheet1.docx-1-Marker; Table1.docx-1-Marker

Paper: PMC11983612
